Gene lists read by software from the paper's tables and supplementary files (Rummagene). Names were converted to human gene symbols, whatever the organism studied; row order is not kept.

Genes (8): CDK4 CDK6 CCND3 E2F3 BTRC CCNE1 CDC25A CCND1
Column: pone.0060155.s009.pdf-0-Target_gene; pone.0060155.s008.pdf-0-Unnamed_0
Caption: transfectants and their counterparts with a false discovery value (q) <0.001 (Table S1–1 to **S–4**)  Significance of identified candidate targets for miR-195 and miR-497 through Ago2-IP-seq, expression array experiments, and statistical analyses.(PDF)  Click here for additional data file

Paper: PMC3609788
